Paper: PMC9017569
Gene lists read by software from the paper's tables and supplementary files (Rummagene). Names were converted to human gene symbols, whatever the organism studied; row order is not kept.

Column: OMCL2022-2531458.nxml--Functions
Genes (19): MFN2, TP53, PTEN, BCL2, INF2, FIS1, PINK1, HSPA9, ERN1, PTPA, PML, ATG5, VAPB, FUNDC1, MFF, TXNIP, VDAC1, PPID, PACS2
